Paper: PMC4350091
Gene lists read by software from the paper's tables and supplementary files (Rummagene). Names were converted to human gene symbols, whatever the organism studied; row order is not kept.

Column: srep08785.nxml--Gene
Genes (18): ADORA1 ATF4 CDA CDKN1B DNMT1 DNMT3B ELOA2 ETV5 LIMK2 PDGFC RAD23B SLC19A1 SLC19A2 SOX9 SULT1E1 TSSK2 USP26 VDR
